Paper: PMC1626524
Source: Rummagene, which extracts columns of genes from supplementary tables. Genes are given as human symbols even where the study used another organism, and not in the table's order.

Column: v1.xml-Table_1-Symbol
Genes (11): CDH5 F2 FN1 MDK MMP2 MSR1 SPARC TGFBR3 TIMP1 TIMP2 VEGFD

Column: v1.xml-Table_2-Symbol
Genes (19): CDH5 CLIP1 ENG F2 FGF6 FN1 ID3 ITGA5 MDK MMP2 MSR1 SPARC TGFB1 TGFBR3 THBS1 TIMP1 TIMP2 TNF VEGFD
